Source: Rummagene, which extracts columns of genes from supplementary tables. Genes are given as human symbols even where the study used another organism, and not in the table's order.

Genes (15): BMP7, BMP5, GDF5, BMP2, GDF2, BMP6, GDF11, BMP10, BMP4, GDF6, GDF7, BMP8B, BMP15, BMP1, BMP3
Column: fgene-13-938473.nxml--Unnamed_0
Caption: details of the numbers of BMP members among the 11 species are provided in **Table 2**  Comparison of copy numbers of BMP genes among selected vertebrate genomesBMP1BMP2BMP3BMP4BMP5BMP6BMP7BMP8BMP9BMP10BMP11BMP12BMP13BMP14BMP15BMP16Total

Paper: PMC9342863
